Paper: PMC10337212
Source: Rummagene, which extracts columns of genes from supplementary tables. Genes are given as human symbols even where the study used another organism, and not in the table's order.

Column: 13059_2023_3004_MOESM4_ESM.xlsx-K562_dNMD-QTLs-Table_S3_The_list_of_RBPs_and_the_number_of_dNMD-QTLs_or_pNMD-QTLs_in_their_binding_sites_in_the_K562_or_the_HepG2_cell_lines; 13059_2023_3004_MOESM4_ESM.xlsx-K562_pNMD-QTLs-RBP
Caption: A total of 12.7% nonredundant dNMD-QTLs and 1**4**  Additional file 4: Table S3. The list of RBPs and the number of dNMD-QTLs or pNMD-QTLs in their binding sites in the K562 or the HepG2 cell lines
Genes (120): GNL3, DDX51, RPS11, SBDS, PUS1, HNRNPK, PCBP1, AGGF1, SF3B4, DDX24, GRWD1, FMR1, UTP18, EWSR1, PUM1, AKAP1, AQR, SMNDC1, PUM2, PABPC4, DDX21, AATF, APOBEC3C, SSB, SERBP1, SF3B1, DDX42, FTO, CPEB4, DGCR8, EFTUD2, RBM15, SDAD1, YWHAG, UPF1, FXR2, IGF2BP2, GPKOW, HNRNPC, ZC3H8, GEMIN5, SND1, DDX3X, RBM22, BUD13, CPSF6, HLTF, MTPAP, RBFOX2, RO60, EIF3G, FXR1, FASTKD4, FAM120A, SLBP, DDX55, U2AF1, TARDBP, PPIL4, U2AF2, DHX30, ZNF800, NSUN2, KHSRP, SAFB, IGF2BP1, NCBP2, PRPF8, NONO, QKI, RPS3, HNRNPU, DDX6, XRN2, FASTKD2, SLTM, HNRNPL, UTP3, WDR43, SRSF7, ZC3H11A, DROSHA, SAFB2, ABCF1, HNRNPUL1, TAF15, XRCC6, ZRANB2, NIPBL, WDR3, EXOSC5, ILF3, LARP4, UCHL5, SUPV3L1, AKAP8L, SRSF1, KHDRBS1, NPM1, TIA1, CSTF2T, TRA2A, PTBP1, NOLC1, DDX52, METAP2, LSM11, AARS1, HNRNPA1, EIF4G2, LIN28B, HNRNPM, WRN, GTF2F1, YBX3, PHF6, MATR3, FUS, LARP7, ZNF622

Column: 13059_2023_3004_MOESM4_ESM.xlsx-HepG2_dNMD-QTLs-RBP; 13059_2023_3004_MOESM4_ESM.xlsx-HepG2_pNMD-QTLs-RBP
Caption: A total of 12.7% nonredundant dNMD-QTLs and 1**4**  Additional file 4: Table S3. The list of RBPs and the number of dNMD-QTLs or pNMD-QTLs in their binding sites in the K562 or the HepG2 cell lines
Genes (103): HLTF, CSTF2T, IGF2BP3, GRSF1, DDX3X, FASTKD2, DDX55, TAF15, RBM22, BCLAF1, TIAL1, DDX6, NCBP2, PCBP2, SUPV3L1, MATR3, DDX59, RBM15, NOLC1, FTO, HNRNPM, SMNDC1, LARP4, TIA1, POLR2G, G3BP1, TRA2A, CSTF2, HNRNPA1, EIF3D, EFTUD2, DROSHA, SUGP2, FAM120A, ZNF800, AGGF1, UPF1, STAU2, ILF3, BCCIP, BUD13, HNRNPL, FUBP3, HNRNPC, EIF3H, NOL12, SF3A3, PRPF4, SND1, SFPQ, SF3B4, CDC40, EXOSC5, SAFB, LSM11, SRSF1, KHSRP, FKBP4, NIP7, PPIG, DGCR8, DDX52, SLTM, LIN28B, XRCC6, PTBP1, IGF2BP1, PRPF8, GTF2F1, ZC3H11A, SRSF7, YBX3, WDR43, PABPN1, HNRNPUL1, LARP7, QKI, AQR, U2AF1, UTP18, SDAD1, FUS, XPO5, RBM5, RO60, RPS3, HNRNPU, DHX30, DKC1, GRWD1, FXR2, SUB1, SSB, FASTKD4, U2AF2, HNRNPK, RBFOX2, UCHL5, XRN2, NKRF, AKAP1, SRSF9, PCBP1
